Paper: PMC11935668
Source: Rummagene, which extracts columns of genes from supplementary tables. Genes are given as human symbols even where the study used another organism, and not in the table's order.

Column: JAH3-13-e035614.nxml-Table_3-Gene
Genes (6): DSG2 TBX5 MYH7 CACNA1C ACTC1 TPM1

Column: JAH3-13-e035614-s001.pdf-0-Gene
Genes (21): CACNA2D1 ANG BOLA3 AGK ARFGEF2 ACAD9 ABCC9 ACTC1 ACADVL BAG3 AKAP9 COQ8A AMPD1 BMPR1A ANKRD1 ANK2 AARS2 CACNA1C ACTN2 BRAF BMP10

Column: JAH3-13-e035614-s001.pdf-1-CALR3
Genes (23): COQ9 CPT2 DMD COL7A1 CRYAB CSRP3 CASZ1 DSG2 COL4A1 DAAM1 CTNNA3 COQ4 CASQ2 CAV3 DMPK DES COX15 CAPN3 DNAJC19 COX10 DSC2 CHD7 CRELD1

Column: JAH3-13-e035614-s001.pdf-2-DTNA
Genes (23): FKTN FXN FLNC FHL1 FGF9 ERBB4 FGF16 FBN2 GFRA1 EMD GJA1 FLNA GAA GBE1 EZH2 ELAC2 EYA4 FLT1 ELN FGFR2 ERBB2 FGFR1 GATA4

Column: JAH3-13-e035614-s001.pdf-3-GPD1L
Genes (23): KCNE3 HBB HMGCL HADHB GTPBP3 HCCS HCN4 HADHA JUP HFE HAND2 LAMP2 KCNE1 HRAS ITGA7 KCNJ2 JAG1 ILK KCNE2 IRX4 KCNH2 LAMA4 LDB3

Column: JAH3-13-e035614-s001.pdf-4-LMX1B
Genes (23): MYL3 MYH7 MBL2 MYBPC3 MAP2K1 MYH11 LRPPRC MRPS22 MAP2K2 NDUFA11 MLYCD MIB1 NDUFS2 NDUFAF1 MMACHC MTO1 MYH6 MADD MYPN MYOZ2 MEF2A MYL2 MYLK

Column: JAH3-13-e035614-s001.pdf-5-NEBL
Genes (23): PSEN1 PRKAR1A PRDM16 NSD1 NNT NODAL NKX2-5 PTK2 PLN POLG NOTCH1 PTGS2 NOTCH2 PLEC PSEN2 PMP22 NEXN PRKAG2 NRAS PDGFRA NRG1 NR0B1 PKP2

Column: JAH3-13-e035614-s001.pdf-6-RAF1
Genes (23): SCN10A SCRIB SDHB RPS7 SCN5A RYR1 SGCD SCN1B SLC25A20 SCO2 SCN3B RANGRF SLC22A5 RPS6KA3 RBM20 RIT1 SLC25A4 RYR2 SDHAF1 SDHD SCN4B SMAD3 SDHA

Column: JAH3-13-e035614-s001.pdf-7-SMARCA4
Genes (22): TNNI3 TGFBR1 SNTA1 TBX5 TBX20 TNNT2 SQSTM1 TMEM43 SYNE2 SYNE1 TNNC1 TPM1 STARD3 TGFBR2 TSFM TGFB3 TCAP SPRED1 TMPO SOS1 TTN TMEM70

Column: JAH3-13-e035614-s001.pdf-10-Gene
Genes (7): CACNA1C ACTC1 NKX2-5 DSG2 TPM1 TBX5 MYH7

Column: JAH3-13-e035614-s001.pdf-11-Gene
Genes (11): ANK2 ACTC1 CD36 DAAM1 BMPR1A BMP10 ABCC9 CACNB2 DSG2 COL4A1 ACTN2

Column: JAH3-13-e035614-s001.pdf-12-DSP
Genes (10): FKTN MYBPC3 HCN4 GLA DSP IRX4 ITGA7 DTNA KCNQ1 LDB3

Column: JAH3-13-e035614-s001.pdf-15-MYPN
Genes (8): SMARCA4 RYR1 SCN5A NEXN RYR2 TBX20 NSD1 NKX2-5

Column: JAH3-13-e035614-s001.pdf-16-Unnamed_0
Genes (8): TNNT2 TPM1 TMEM43 TBX20 TMEM70 TTN TNNI3 TNNC1

Column: JAH3-13-e035614-s001.pdf-19-Unnamed_1
Genes (5): RYR2 MYH7 TMEM70 DSP LDB3
